Paper: PMC9433698
Source: Rummagene, which extracts columns of genes from supplementary tables. Genes are given as human symbols even where the study used another organism, and not in the table's order.

Column: DataSheet_1.docx-0-ABCB1
Caption: The original contributions presented in the study are included in the article/ **Supplementary Material**  Click here for additional data file
Genes (50): ABCB11, ABI1, ABL1, ABL2, ACKR3, ACSL3, ACSL6, ACVR1, ACVR1B, ACVR2A, ADAMTS20, AFF1, AFF3, AFF4, AJUBA, AKAP9, AKT1, AKT2, AKT3, ALDH2, ALK, ALPK2, AMER1, APAF1, APC, ARAF, ARHGAP26, ARHGAP35, ARHGEF12, ARID1A, ARID1B, ARID2, ARID5B, ARNT, ARTN, ASPSCR1, ASTN1, ASXL1, ASXL2, ATF1, ATF7IP, ATIC, ATM, ATP10A, ATP1A1, ATP2B3, ATRX, AURKA, AURKAIP1, AURKB

Column: DataSheet_1.docx-0-AXIN1
Caption: The original contributions presented in the study are included in the article/ **Supplementary Material**  Click here for additional data file
Genes (50): AXIN2, B2M, BAP1, BARD1, BAZ2A, BCL10, BCL11A, BCL11B, BCL2, BCL2L1, BCL3, BCL6, BCL7A, BCL9, BCL9L, BCLAF1, BCOR, BCR, BHMT2, BIRC3, BLM, BMPR1A, BRAF, BRCA1, BRCA2, BRD3, BRD4, BRIP1, BRWD3, BTG1, BTK, BUB1B, CACNA1D, CALCR, CALR, CAMTA1, CANT1, CARD11, CARS1, CASP8, CBFA2T3, CBFB, CBL, CBLB, CBLC, CCDC6, CCNB1IP1, KNL1, PIERCE2, WDCP

Column: DataSheet_1.docx-0-CCND1
Caption: The original contributions presented in the study are included in the article/ **Supplementary Material**  Click here for additional data file
Genes (50): CCND2, CCND3, CCNE1, CD274, CD70, CD74, CD79A, CD79B, CDC6, CDC73, CDH1, CDH10, CDH11, CDH20, CDK12, CDK4, CDK6, CDK8, CDKN1B, CDKN2A, CDKN2B, CDKN2C, CDX2, CEBPA, CENPF, CHCHD7, CHD1, CHD3, CHD4, CHD6, CHD7, CHD8, CHEK1, CHEK2, CHIC2, CHN1, CIC, CIITA, CLP1, CLSTN1, CLSTN2, CLTC, CLTCL1, CNBP, CNOT3, CNTN5, CNTRL, COL11A1, COL19A1, COL1A1

Column: DataSheet_1.docx-0-COL2A1
Caption: The original contributions presented in the study are included in the article/ **Supplementary Material**  Click here for additional data file
Genes (50): COL5A1, COL7A1, COLEC12, COX6C, CREB1, CREB3L1, CREB3L2, CREBBP, CRLF2, CRTC1, CRTC3, CSF1R, CSF2RA, CSF3R, CSMD3, CTCF, CTNNA1, CTNNA2, CTNNB1, CTNND1, CTTN, CUL3, CUL4B, CUX1, CYLD, CYP1A1, CYP21A2, DAB2IP, DACH2, DAXX, DCC, DDB2, DDIT3, DDX10, DDX3X, DDX5, DDX6, DDX60, DEK, DEPDC5, DICER1, DIS3, DIS3L2, DKC1, DNAH14, DNM2, DNMT3A, DOCK2, DPP10, DPYD

Column: DataSheet_1.docx-0-DSCAM
Caption: The original contributions presented in the study are included in the article/ **Supplementary Material**  Click here for additional data file
Genes (50): DST, DYNC1H1, EBF1, ECT2L, EED, EGFR, EGR3, EIF4A2, ELF3, ELF4, ELK4, ELL, ELN, EML4, EP300, EP400, EPB41L3, EPCAM, EPHA2, EPHA3, EPHA6, EPHA7, EPHB1, EPHB4, EPHB6, EPPK1, EPS15, ERBB2, ERBB3, ERBB4, ERC1, ERC2, ERCC1, ERCC2, ERCC3, ERCC4, ERCC5, ERCC6, ERG, ESR1, ETS1, ETV1, ETV4, ETV5, ETV6, EWSR1, EXT1, EXT2, EZH2, EZR

Column: DataSheet_1.docx-0-FAM46C
Caption: The original contributions presented in the study are included in the article/ **Supplementary Material**  Click here for additional data file
Genes (50): CEP43, FANCA, FANCC, FANCD2, FANCE, FANCF, FANCG, FAP, FAS, FASN, FAT1, FBN2, FBXO11, FBXW7, FCGR2B, FCRL2, FCRL4, FES, FEV, FGFR1, FGFR2, FGFR3, FGFR4, FH, FHIT, FIP1L1, FLCN, FLG, FLI1, FLNA, FLT1, FLT3, FLT4, FMN2, FN1, FNBP1, FOSL2, FOXA1, FOXA2, FOXL2, FOXO1, FOXO3, FOXO4, FOXP1, FOXQ1, FSCB, FSHR, FSTL3, FUBP1, FUS

Column: DataSheet_1.docx-0-GABRG1
Caption: The original contributions presented in the study are included in the article/ **Supplementary Material**  Click here for additional data file
Genes (50): GALNT12, GALNT15, GAS7, GATA1, GATA2, GATA3, GEN1, GFI1B, GMPS, GNA11, GNA13, GNAQ, GNAS, GOLGA5, GOPC, GPAM, GPC3, GPHN, GPS2, GREM1, GRM3, GRM8, GUCY1A2, H1-2, H1-4, H1-5, H2BC5, H3-3A, H3-3B, H3-5, H4C1, H4C11, H4C12, H4C13, H4C14, H4C15, H4C2, H4C3, H4C4, H4C5, H4C6, H4C8, H4C9, HDAC6, HDAC9, HERPUD1, HEY1, HFE, HIP1, MACROH2A1

Column: DataSheet_1.docx-0-HIST4H4
Caption: The original contributions presented in the study are included in the article/ **Supplementary Material**  Click here for additional data file
Genes (50): CILK1, HLA-A, HLA-B, HLF, HMGA1, HMGA2, HNF1A, HNRNPA2B1, HNRNPR, HOOK3, HOXA11, HOXA13, HOXA9, HOXC11, HOXC13, HOXD11, HOXD13, HRAS, HSP90AA1, HSP90AB1, HSPB8, HUWE1, IDH1, IDH2, IFIT3, IGF1R, IGF2, IGF2R, IKBKB, IKZF1, IL2, IL21R, IL3, IL6ST, IL7R, ING1, ING4, INTS1, IRF4, IRS2, IRX2, ITK, ITPKB, JAK1, JAK2, JAK3, JAZF1, JMJD1C, JUN, KALRN

Column: DataSheet_1.docx-0-KAT6A
Caption: The original contributions presented in the study are included in the article/ **Supplementary Material**  Click here for additional data file
Genes (50): KAT6B, KCNJ5, KDM3B, KDM4C, KDM5A, KDM5C, KDM6A, KDR, KDSR, KEAP1, KIAA1549, KIF5B, KIF7, KIT, KLF4, KLF6, KLK2, KMT2A, KMT2C, KMT2D, KRAS, KTN1, LASP1, LCK, LCP1, LEPROT, LHFPL6, LIFR, LIN28B, LMO1, LMO2, LPP, LRFN5, LRIG3, LRP1B, LRP2, LRRC7, LRRK1, LRRK2, LRRTM4, LTK, LYL1, LYN, MAF, MAFB, MALT1, MAML2, MAP1B, MAP2K1, MAP2K2

Column: DataSheet_1.docx-0-MAP2K4
Caption: The original contributions presented in the study are included in the article/ **Supplementary Material**  Click here for additional data file
Genes (50): AFDN, MAP3K1, MAP3K7, MAPK1, MAPK8, MAPK8IP1, MARK1, MARK4, MAST4, MATK, MAX, MBD1, MCL1, MDC1, MDM2, MDM4, MECOM, MED12, MED13, MEN1, MET, MGA, MGMT, MITF, MLF1, MLH1, MLLT1, MLLT10, MLLT11, MLLT3, MLLT6, MMP2, MN1, MNX1, MPL, MPO, MRE11, MRTFA, MSH2, MSH6, MSI2, MSN, MTAP, MTCP1, MTOR, MUC1, MUC16, MUC17, MUC4, MUTYH

Column: DataSheet_1.docx-0-MXRA5
Caption: The original contributions presented in the study are included in the article/ **Supplementary Material**  Click here for additional data file
Genes (50): MYB, MYC, MYCL, MYCN, MYD88, MYH1, MYH11, MYH2, MYH9, NACA, NAV1, NAV3, NBN, NCAPD3, NCKIPSD, NCOA1, NCOA2, NCOA3, NCOA4, NCOR1, NCOR2, NDRG1, NEDD4L, NEK8, NF1, NF2, NFE2, NFE2L2, NFIB, NFKB1, NFKB2, NIN, NKX2-1, NLRP5, NONO, NOTCH1, NOTCH2, NOTCH4, NPAP1, NPM1, NR4A3, NRAS, NRP1, NSD1, NT5C2, NTRK1, NTRK3, NUMA1, NUP214, NUP98

Column: DataSheet_1.docx-0-NUTM1
Caption: The original contributions presented in the study are included in the article/ **Supplementary Material**  Click here for additional data file
Genes (50): ODC1, OLIG2, OMD, OR4A16, OTOF, OTX2, P2RY8, PAFAH1B2, PAK3, PALB2, PARP2, PATZ1, PAX3, PAX5, PAX7, PAX8, PBRM1, PBX1, PCBP1, PCDH11X, PCDH15, PCDHGB3, PCM1, PCSK7, PDCD1LG2, PDE4DIP, PDGFB, PDGFRA, PDGFRB, PER1, PFKP, PHF20, PHF6, PHIP, PHOX2B, PICALM, PIK3CA, PIK3CB, PIK3CG, PIK3R1, PIK3R2, PIM1, PKHD1, PLAG1, PLCG1, PLCG2, PML, PMS1, PMS2, PRKN

Column: DataSheet_1.docx-0-POLD1
Caption: The original contributions presented in the study are included in the article/ **Supplementary Material**  Click here for additional data file
Genes (50): POLE, POLQ, POT1, POTEF, POU2AF1, POU2F2, POU5F1, PPARG, PPM1D, PPP1R3A, PPP2R1A, PPP6C, PRCC, PRDM1, PRDM16, PRDM2, PRDM9, PREX2, PRF1, PRKAG2, PRKAR1A, PRKCD, PRKDC, PRLR, PRRC2A, PRRX1, PRSS58, PRX, PSIP1, PTCH1, PTEN, PTGS2, PTPN11, PTPN13, PTPRC, PTPRD, PTPRT, QKI, RAB11FIP1, RABEP1, RAC1, RAD21, RAD50, RAD51, RAD51B, RAD51C, RAD51D, RAF1, RAG1, RALGDS

Column: DataSheet_1.docx-0-RANBP17
Caption: The original contributions presented in the study are included in the article/ **Supplementary Material**  Click here for additional data file
Genes (50): RANBP2, RAP1GDS1, RARA, RB1, RBL1, RBM10, RBM15, RECQL4, REL, RELA, RELN, RET, RHBDF2, RHEB, RHOA, RHOH, RIMS2, RMI2, RNASEL, RNF213, RNF217, RNF43, ROS1, RPL10, RPL22, RPL5, RPN1, RPS15, RPS2, RPS6KA2, RRM1, RSPO2, RSRC1, RUNX1, RUNX1T1, RXRA, SAMD9, SBDS, SDC4, SDHA, SDHAF2, SDHB, SDHC, SDHD, SEPTIN5, SEPTIN6, SEPTIN9, SERPINE1, SET, SETBP1

Column: DataSheet_1.docx-0-SETD2
Caption: The original contributions presented in the study are included in the article/ **Supplementary Material**  Click here for additional data file
Genes (50): SETDB1, SF3B1, SFPQ, SGK1, SH2B3, SH2D1A, SH3GL1, SIN3A, SLC26A3, SLC34A2, SLC45A3, SLITRK5, SMAD2, SMAD4, SMARCA4, SMARCB1, SMARCE1, SMC1A, SMC3, SMO, SOCS1, SOS1, SOX17, SOX2, SOX9, SPECC1, SPOP, SPTAN1, SRC, SRCAP, SRGAP3, SRSF2, SRSF3, SS18, SS18L1, SSX1, STAG2, STAT3, STAT5B, STIL, STK11, STK36, STK4, SUFU, SUZ12, SYK, SYNE1, SYNGAP1, TAF1, WHR1

Column: DataSheet_1.docx-0-TAF15
Caption: The original contributions presented in the study are included in the article/ **Supplementary Material**  Click here for additional data file
Genes (50): ELOC, TAF1L, TAL1, TAL2, TBL1XR1, TBX18, TBX22, TBX3, TCEA1, TCF12, TCF3, TCF7, TCF7L2, TCL1A, TERT, TET1, TET2, TFE3, TFEB, TFG, TFPT, TFRC, TGFBR2, THBS1, THRAP3, TLR4, TLX1, TLX3, TMEM127, TMPRSS2, TNF, TNFAIP3, TNFRSF14, TNFRSF17, TNK2, TNN, TNR, TOP1, TP53, TP53BP1, TPM3, TPM4, TPO, TPR, TRAF3, TRAF7, TRAT1, TRIM24, TRIM27, TRIM33

Column: DataSheet_1.docx-0-TRIP11
Caption: The original contributions presented in the study are included in the article/ **Supplementary Material**  Click here for additional data file
Genes (47): NSD2, NSD3, TRRAP, TSC1, TSC2, TSHR, TSHZ3, TTL, U2AF1, UBR5, UHRF2, UNC13C, USP6, USP7, USP9X, VANGL1, VHL, VTI1A, WAS, WDFY3, WDFY4, WIF1, WRN, WT1, WWTR1, XIRP2, XPA, XPC, XPO1, XRCC2, YWHAE, YY1, ZBTB16, ZEB2, ZFHX3, ZFP36L1, ZFP36L2, ZHX2, ZMYM2, ZMYM3, ZMYM4, ZMYND8, ZNF331, ZNF384, ZNF521, ZNF91, ZRSR2
